Paper: PMC10055154
Gene lists read by software from the paper's tables and supplementary files (Rummagene). Names were converted to human gene symbols, whatever the organism studied; row order is not kept.

Column: media-4.csv--Gene_Symbol
Caption: unique GO terms, including genes associated with glutamatergic synapses and axon guidance (Fig.3b and **Extended Table 3**)
Genes (41): CXCL12 CXCR4 DCC EFNA1 EFNA3 EFNB1 EFNB2 EFNB3 EPHA2 EPHA3 EPHA4 EPHA6 EPHA7 EPHB1 EPHB2 EPHB3 EPHB6 FRZB LRRC4C NRP1 NRP2 NTN4 PLXNA3 PLXNA4 PLXNB3 ROBO4 SEMA3C SEMA3E SEMA3G SEMA4A SEMA4C SEMA4F SEMA6A SEMA6C SEMA6D SEMA7A SLITRK4 SLITRK6 SRGAP1 SRGAP3 UNC5B
